Paper: PMC7714980
Source: Rummagene, which extracts columns of genes from supplementary tables. Genes are given as human symbols even where the study used another organism, and not in the table's order.

Column: main.nxml--Target_gene
Caption: increasing the sensitivity towards chemotherapy via silencing are available; the detail is summarized in **Table 1**  Chemotherapy-based sensitization using siRNAABCB1DEK gene (involved in chromatin reconstruction)Survivin (BIRC5)Myeloid cell leukaemia-1 gene (MCL-1) and survivin (BIRC5)RRM2 gene coding for the M2 subunit of ribonucleotide reductaseTYMSVEGFARBFOX3SRCEGFRSTMN1MDR1BMI1NRP1CCDC88ARRM2 Gene which codes for the M2 subunit of ribonucleotide reductaseHIF1ADNMTNTRK1TGFB1PLK1NFE2L2AQP5DPYD and TYMS
Genes (19): BMI1 NTRK1 RBFOX3 PLK1 HIF1A RRM2 CCDC88A TYMS STMN1 EGFR ABCB1 VEGFA DEK NRP1 SRC AQP5 NFE2L2 TGFB1 DNMT1
